Paper: PMC9357191 (part 17 of 28)
Source: Rummagene, which extracts columns of genes from supplementary tables. Genes are given as human symbols even where the study used another organism, and not in the table's order.

Column: cir-22-0040_supplementary_tables_s1-s7_suppst1-7.xlsx-Supplementary_Table_S3-Unnamed_115
Caption: Click here for additional data file
Genes (484): CD247, ITGAL, S100A13, IFI44L, METAP1D, ROGDI, SCG5, CNKSR3, CALU, TYW5, PCBD2, FAM117A, MRPL4, GYS1, CEBPD, FITM2, PPRC1, PELI1, CEP170B, PHYH, ARL5A, GLDC, PNRC2, MYCBP, IL10, FAM120C, CBLB, ELMO3, LRP8, MMP8, MTA3, ARHGAP26, TGM2, FBXW12, FBXO6, SEC22B, PDIA4, FLOT1, CXCL16, FPGS, CCR6, NOC4L, DIP2A, IL4I1, ST3GAL6, TPST2, STK10, SLC9A5, AP3S1, GGT5, LRRC3, NBAS, CHRNA1, CBL, RNF175, ZFPM1, GAREM1, ZNF605, RACK1, PPP1R3B, STIL, DBP, ULK2, SSR1, RUNX2, GYG1, TMEM63A, NOG, IFT172, SMAD6, PC, HIVEP2, CDK1, PIGF, ACY1, TUBB2A, MPHOSPH6, MASP1, RPN1, ASF1B, SPATA22, TPRG1L, MOCS2, ZFPM2, PIH1D1, WDR19, PEX13, EIF4B, CDH17, SERTAD4, GBP4, NCAPH2, TPST1, RRH, NAA11, EIF2B2, MMP3, NRP1, TFRC, GABRR2, ADA2, SERPINB9, PRELID3B, UBC, SLC30A9, EHD1, GSPT2, LGALS9B, CPT2, ACAP1, PCMTD1, NCF2, INPP4A, RAB3IP, PGD, MCEE, DOK1, SETD6, CFH, EMC4, DUSP4, HSPA9, SLC67A2, KRTAP19-5, GFOD1, TRAPPC1, ZHX2, POLR3C, KBTBD4, CFAP91, CCDC97, HLA-DMB, EIF3K, STAT1, UCHL3, POU6F1, EML1, ARHGEF4, ENPP2, LSM4, CNPPD1, ZNF468, EIF3M, TCEA2, CKAP2L, CTSB, MAP1LC3B, EMB, RCBTB2, RNF11, HCRT, CCDC125, HDAC4, TCP1, EXOC3L1, VPS11, BPNT1, ATF2, TRMT10C, TRIM11, CCL8, XIAP, GAR1, BIN2, ARFIP1, SLPI, PRMT3, HIP1R, GJB5, SETDB1, SEPHS2, NDUFAF1, KCNA4, KRT23, VKORC1, C19orf38, MYLK3, OR52A1, RAD54L, CDKN3, TUBG1, FNIP1, ZFYVE16, LATS2, RAP1GAP2, GID4, REX1BD, DPP8, CST5, ZNF418, DNAJC13, PLSCR1, LMAN2L, TARS3, PACC1, VPS29, ST6GALNAC4, PDZD11, MYH7, TBXT, KIFC3, EVL, CHRAC1, ATP6V0E1, ZNF2, EPAS1, E2F8, NHERF1, DMP1, BCL3, H2BC14, ATP6V0B, ZNF227, ACVRL1, GMNN, KLHL22, GCOM1, TSPAN7, MAP4K3, DNTTIP2, COPRS, LGALS3, AMBP, HLA-E, FYCO1, CWC22, CSF3R, MLXIP, CYB5D2, LANCL2, RASGRP3, HLA-DOA, VAT1, RDM1, EPB41L1, MTX2, UNC119B, EID2, CRYBG3, MBD4, TXNRD3, TTC1, BICRAL, GRB10, TNFRSF12A, RPS10, NDUFAB1, SHOX2, MX2, BACH2, BCL2A1, TTC23L, KCTD15, AHCYL1, SLC29A1, COQ10B, ST6GALNAC1, CMTM2, SLC35D1, SPSB1, CFI, RALGAPA2, RAB11FIP5, IDH2, ID3, CCT3, RFK, RBX1, RADX, C1QTNF12, MRPL32, GNGT2, MAD2L1, COXFA4, PGLYRP2, YIPF4, NPAS4, MIGA1, EXT1, PDS5B, FBXL20, SELL, BRD3, CHGA, LTBP4, ELOA, RAMP1, KIF3B, MED1, CLEC12B, SFXN5, XPC, MAPK13, CD300A, MRPL18, SUB1, SLC39A14, GATA6, NEK6, MRPL35, DDX11, CRISP2, SLFN5, CDK19, TIMP2, LACTB2, USP44, EWSR1, ST6GALNAC2, CNP, DCAF1, SLC30A5, BRD4, H1-0, FAM120AOS, NR4A2, AKIRIN1, SIDT2, PTTG1IP, SLA, PRXL2C, TMX4, CD38, NXPH3, CATSPERB, FAM8A1, SETDB2, TMEM63B, IKZF1, GZMM, IRF8, GSTA4, CLDN1, KRT18, CCDC86, GALC, ZMIZ1, TEX13B, ALDOC, ADGRG3, ATP5MC3, CCNB2, SAPCD2, WFIKKN2, KLRD1, CCT8, DHRS7, ZNF326, STX16, ALKBH4, MAPK8IP3, LUC7L, FCMR, FOXD2, NQO1, SPINT1, TXNDC9, SMPD2, PRC1, CLEC3B, SCN4A, WFDC2, C18orf54, MAP3K12, TWSG1, MTOR, RBBP7, TGDS, CSF2, RSPH4A, KCNAB2, CYTH4, ZC3H15, SLC4A7, CDK4, CXCR4, CTXN1, RAB34, SBNO1, KLHDC2, HAUS2, PTGER4, PDGFRA, GRINA, LMO7, ENPP4, CD1D, ZNF274, RSU1, CCNG1, LMF2, SPRY1, CCDC34, USPL1, TMEM126A, CD36, MS4A6A, ANKRD13D, BATF2, SKIL, FMO2, CHSY1, UTP20, TBCE, LAMP1, MEF2C, RAB22A, KATNB1, RNF114, G6PC1, TG, PGRMC1, CXCL1, RNASEK, STAT4, CASD1, PCTP, SH3BP5, SIT1, INSL6, SQLE, CA12, PCYOX1L, TKTL1, USP47, CD83, CHCHD10, SRPRA, ARHGDIG, DENND2A, PKIB, KHNYN, GPR183, RHOG, BIRC5, SRM, RNH1, CDK7, PDAP1, ZEB2, GIMAP7, NIPAL3, FHL1, SLC3A2, TCL1B, FAM167B, ANP32E, TTLL6, MTMR4, SLC44A1, MLLT3, FAH, CDK2, MTMR10, SPAG16, STX6, SVIL, AHNAK, TRAPPC14, TYK2, UBE2F, CACNA1E, CEP68, TGFB1, IER5, CYP27B1, KLHDC3, GTF2B, FCGR2C, HMGB2, SH3KBP1, VEZF1, SNAI3, FAP, ZDHHC13, LLGL2, ZNF639, PKD1, DNMT3L, SERPINB12, NDRG1, PKP1, GZMK, MGST2

Column: cir-22-0040_supplementary_tables_s1-s7_suppst1-7.xlsx-Supplementary_Table_S3-Unnamed_116
Caption: Click here for additional data file
Genes (487): OLFML2B, RAB11FIP1, TNFAIP2, CA4, POLR1G, F2R, YIPF1, NETO2, PRDX1, AKR1B1, SHMT2, SLC30A5, BPHL, WARS1, OGFR, KBTBD11, GAST, GPR55, PAX2, QPCT, PGLS, LPP, LMTK1, CHRNA2, WDR45, ABCF1, RAB11FIP4, MYL2, CMTM7, SPC25, ITGA6, CCT3, ACAT1, CARD11, AGRN, PGAP6, NEB, PHB2, UBE2H, LBP, SPSB1, LATS2, POLR2K, ZDHHC8, SRSF4, HM13, S100A4, IDUA, IDI2, ZFYVE26, FRMD4B, ZNF76, TRAF4, CD300LB, GTF2IRD2, CEP20, ADAMTS1, HECA, EPS8, ACAD8, MRPL46, SLC39A3, HACL1, DNAJC10, PRR15, TBC1D9, RBM47, PLCB1, DOCK5, ZNF365, CDCA2, CIAO1, WFS1, ENTPD1, MYD88, IL21R, DHDDS, RPS16, SPACA7, THY1, SLCO3A1, DOCK10, SLC18A1, NSUN3, HPCAL1, GNB1L, SLAMF9, GLIPR2, POLA1, SPCS2, BIRC2, MPHOSPH6, SOBP, PIP5K1B, MORF4L2, RPL39L, FAM177A1, RAPH1, NMU, NHSL1, HMGA1, SLC43A3, CLIC4, BTG3, BTG2, EPHA1, AGTRAP, CTSE, CMA1, RAB21, SFR1, ADGRG3, C1orf21, SGPL1, RNF149, TMEM176B, ZMAT3, HPSE, NISCH, MICAL2, PABPC1, ZKSCAN8, PRKRA, UBE2Q1, CD48, FMO3, DUSP11, ELF4, PDE7A, MVB12A, ADAM9, NPAS1, CD247, ACSM5, EIF2AK3, ECPAS, TGM2, SEC16B, AKAP12, PPP3CA, SCARB2, NCF1, ORAI1, GALK1, ITGB1, ADA, BMP4, FDFT1, RPTN, AURKB, MKI67, TSC22D1, PPP1R7, IER3, CCNJ, HMGN1, TAF1C, PIGW, PRPF31, MST1, CYTL1, C19orf18, PKM, DENND4C, HSPA13, TMEM216, NOP9, PSD3, OTULINL, SYNJ2BP, MYO1G, GTF2I, KCNN3, PVR, VASP, NPAS3, DCAF11, CERS4, TREM1, FRMD8, ITK, USP53, AHSP, SPIRE1, CABLES1, CH25H, CDC45, HAS2, OSGIN1, SEMA4A, GOSR2, SPARCL1, SGCB, MTR, CA2, MAP3K8, MAML3, HAL, JUND, USP54, DPY19L3, SLC22A1, LMNB2, TBC1D22B, RASL11B, ACVR1B, NDC80, PTGES3, TESC, CD69, PDE6D, CFAP68, MSN, HNRNPK, UTRN, ABCA1, NRM, MYO18A, FLT3, CHMP5, IFI27, APP, RPP25L, BAALC, NDUFAF5, TBC1D14, CCT8, IPO8, RGS1, KHSRP, WDR6, VPS28, EMD, DCP1B, SLC2A1, EDN1, PGP, RAB36, TMCO6, NAT2, NXPH2, SLC17A9, SSNA1, SPAG4, KLK10, ERP29, SACS, LYPLA2, NVL, HNRNPC, COQ4, PRNP, TUBB6, DHFR, CFHR1, NR1D1, SNX5, PLOD1, MCL1, NDN, ZDHHC23, EGR2, IVNS1ABP, TMEM50B, MPP1, MRAP, TRIOBP, ZNF492, GZMA, TTC39A, CCDC186, VGLL4, PPM1N, MYADM, CTCF, COPZ1, MTF1, RAPSN, MAOA, CD44, AK8, CYP20A1, CRISPLD1, LSM14A, DOP1A, PAICS, SS18L1, STK26, CBX7, C4orf46, TLR3, PLEKHM3, HEPACAM, IL17RB, MYOM2, FMNL2, RAB5B, GPR161, SH3BGRL, CCRL2, NT5C, MRPL32, S1PR1, SCT, RECK, GCNT1, ARL6, PAPSS1, LRWD1, MRTO4, PINK1, UBE2QL1, PTPRO, MRPS28, PIK3C3, DMWD, MTFR2, SMG9, PRDM6, GSTM1, LGALS3, TANC1, DENND4A, EFNB2, IL1R2, EXOSC5, DAPL1, TEX13B, HMGN3, GLMN, ZC3HAV1, POGLUT2, C3orf22, ATAT1, PDCD10, C8orf33, STX11, ATRX, SATB1, DNAAF4, PRMT6, FUT4, NUDT21, PRMT3, RSPH3, DNAJA1, CYP2D6, BBX, EIF3K, SPIDR, FRAT1, PABPN1, RANBP10, KRT6A, SEC14L1, YPEL5, CWC22, RFX2, PROS1, SPRED2, SLC40A1, SPAG5, RNF138, YIF1B, DOCK11, MANF, CORO2A, SMS, NMI, PELI1, CGN, TSSK2, BST2, ALAS2, SESN1, GCLC, CHL1, PLPP5, ANKRD34C, DYSF, DNAH2, C1QBP, NAA20, CRYZ, TLL1, SPMIP10, ATP6AP1, ICAM2, WDR20, KIF21B, CD72, CYP46A1, PEX19, UBE4B, HDDC3, BCL11B, PTOV1, MSI2, PHF5A, MVP, PRAMEF8, ZNF410, NT5E, SCAF8, NDUFB3, PRKAB2, ELOVL7, PTGR1, MMP2, RPS3, IGF1R, ZNF460, STAT6, STOML2, STX1A, SLC16A5, CENPF, RGCC, SLFN5, FUT2, TADA3, CKS2, FOXN2, SLC13A2, CFAP45, DSCC1, HBEGF, MCCC1, CDK9, RHBDD1, FASN, RALGPS2, ERN1, HSPA4L, LHX6, EEIG2, ACTR3, GLT8D1, IKBKE, ENC1, SKA2, ALG13, ABCG1, PTGS2, TNXB, SH3BGRL3, GNG2, CNN2, HOMER3, GDF9, CD3E, CD14, GPR18, IRF7, LETM1, SUB1, ORC5, SNRNP40, TRIO, EVI2B, PHF21A, STARD8, FASTKD3, PLEKHM1, ZFAND4, CCDC47, RAB5C, NADSYN1, MSL1, NEDD4L, CXXC5, CELF2, MORN3, MYADML2, ACSM2A, RNF11, NFIL3, LYST, CD276, XDH, KCTD9, LSP1, DKC1, BCL2, FOXP2, FOXN3, EMP3

Column: cir-22-0040_supplementary_tables_s1-s7_suppst1-7.xlsx-Supplementary_Table_S3-Unnamed_117
Caption: Click here for additional data file
Genes (500): OCEL1, NR1D2, SUSD3, CALB1, PLAC8, ZNF529, SLC35F2, ACAA1, XPA, WDR43, TAOK3, GALK1, PTPN1, RPL7L1, FYN, PCBD2, ESR2, IBA57, SIT1, SLC27A3, CD6, MRTFA, MAPKAPK3, INSM1, MRPL55, HNF1A, SCUBE3, EXOSC9, NLRP3, RRP9, PPIP5K2, RBP2, LRIT1, INPP5K, VIPR1, MYB, EPPIN, HSPA8, KRT5, IRF2, ATP5F1A, AFMID, TXN2, HMGXB4, RMND1, POLR2F, LGALS1, OSBPL1A, C2CD2, GSTO1, EARS2, NME1, WARS1, GOT1L1, SELL, CSRP1, SMAD7, TRIB2, ALKBH5, THUMPD2, NCF4, TMEM126A, RPL28, MICAL2, SERPINI1, RAP2B, TPSG1, AK3, SOX4, AKAP9, CRYBG2, CASKIN2, RAB29, ULK2, PDCD4, PBX2, RAB4A, DDX18, CARNMT1, NUP210, LIFR, UBN2, NSD1, CAPS2, AEBP1, SNCA, EFNA2, INSRR, IDH1, KLHL31, HAGHL, CEP128, LMBRD1, FST, VEGFA, LITAF, MKI67, RAD51AP1, FUOM, UBQLN4, ESRRG, BIN3, C8orf33, PHF21B, NUBPL, RBPJ, DSCC1, SMAP2, COX16, HAPLN3, SLC12A5, SYNJ1, CCNO, TSEN2, CDC25B, FUCA2, MFHAS1, CEP57, S1PR5, IFIT5, TMCO1, NUPR1, TIMELESS, RAB3A, CD244, IFT81, CASD1, SCAF8, SLC7A1, FYB1, ETFB, CCR5, CHRNB1, PTK2, DYNC1H1, CLIC4, UBD, LAPTM4A, ARAF, TMEM161B, ENPP2, TLR6, PRKAB2, PDCD2, VOPP1, KIAA1191, PUSL1, CDC123, MBTD1, IL34, NAAA, COX6C, TNFAIP3, VWA8, DNAJB13, CDHR1, CA11, ENPP4, BIN1, DELE1, SLC11A1, PIK3AP1, XYLB, H2BC18, NEDD4, RBM18, CIMIP6, RFC4, DPAGT1, TP53INP1, EFCAB3, UTP14A, IL18BP, NACA, TSPO2, EMP2, TFAP4, SDC3, MCM4, PARP9, SKI, TSHB, KIF3A, CDCA7L, TMEM179B, TMTC2, USP9X, FOSB, LY6D, TYR, CAPRIN1, TRAFD1, SSR2, PRSS23, ABCD3, XRCC5, PTGR2, PAQR8, UPP2, EIF1, SHFL, PRAF2, PTPN13, EIF3C, LEF1, CMTM7, DCDC2B, RGS11, MN1, PVRIG, B3GALT2, SH2D2A, GCLC, IMPA2, CANT1, RRM2, BZW2, SMIM14, PLXDC1, PRR14L, AZI2, KLF5, TAB3, IKBKE, CCDC169, ZFYVE1, LPAR6, C4BPA, CD247, TMEM50B, RFC1, ARPC3, TIPIN, RAB33A, ARHGAP5, TRPC1, MZF1, PTPRK, WAS, PPP3R2, COBL, KIF4A, DTX1, GALNT3, GNGT1, KIF18A, MXRA7, ISM1, SLC4A7, SEC61B, TRIB3, ZNF513, CD99, RETN, LTBP3, EXOSC5, CDKN2AIP, ZC3H14, VPS26B, ATG13, TBX21, HHATL, SP8, FAM177A1, CCNF, THSD4, MAPK1, PPP1R3B, RAB1A, H1-0, RNF135, JMJD1C, HK3, ZSCAN16, TAX1BP1, KLF10, SOD3, KLHL30, ZDHHC14, SEMA3E, PSMD11, COA1, RANBP9, ARHGDIB, IP6K1, MCTS1, IFI44L, PCDH20, HS3ST3B1, RAD18, MDM2, CYBB, ASRGL1, ASH1L, WDR70, PLSCR1, TSPAN9, AGFG1, COX11, CAPN3, ITGA6, HCFC1, HIRIP3, SGK1, PPP1R7, FFAR2, IMPDH1, MMUT, MTFR2, ETS1, MACIR, NIPBL, IFNAR1, CDC42EP3, UBLCP1, ST8SIA4, SLC25A53, NKIRAS2, GADD45GIP1, CDK8, APEX1, BLVRB, PKIA, SLC9A9, KRTAP1-3, TUBG1, JAGN1, ANAPC1, VEZF1, MAPDA, GPHRB, CD72, N4BP1, DENND6A, YPEL3, CKAP2, FBXL6, CNN3, PELP1, MIA3, CD38, CDC25C, BAK1, NME2, PFN2, NUP160, GEMIN2, TWF2, CDC42EP5, ABCB4, PIK3IP1, HPSE, LMO2, CXXC5, HMGN5, KIT, MTR, SPOCK2, CLPS, S100A9, RPF1, ARL4C, SLC39A6, CEACAM21, TYW5, EPAS1, PDLIM5, B3GNT2, TTC38, RNF126, CPA3, UNK, GLRX, MTA3, RRM1, SLC12A7, GAPDHS, SLC8A1, YIPF5, CES5A, CDK13, BLK, TNFAIP2, LXN, ANKRD50, NDUFS6, CLDN12, CELF5, DCK, PRKAG1, PLXNA1, TUBB6, WASL, COMMD6, RAB3IP, ZP2, CEP135, FCGR2B, ARHGDIA, DHODH, DHDDS, WNT7B, ZNF717, REST, MRPS24, RAB32, ESYT1, MAGEA11, TXLNA, QRFPR, HMCES, ARL6IP5, AK2, FPR2, JMJD6, SPATA31G1, RHOT1, FAM135A, ISYNA1, BAZ1A, SLC38A1, SOCS2, NR4A3, PRRC1, CHCHD6, WARS2, DUOXA1, ACP6, C11orf68, CD1D, POGLUT2, NDUFS5, DYRK1A, MYEF2, NDUFA3, DENND2B, BLNK, XRCC1, DIP2B, MTMR10, PPP1R3F, GNA13, IL7R, STK17B, RGS10, OXSM, SERPINC1, PRDX5, TADA2A, CCDC152, TAF15, PPP2R5C, SMARCA5, ANKRD17, CD160, CR2, ANAPC13, RCC2, LAS1L, UTP20, RBM34, DNAJA2, CDH1, AKAP8L, SERPINA1, WDR91, TCHP, EYA2, LPP, PINX1, ELP5, WLS, MXD4, TNFAIP6, CD53, TACC3, HIPK3, FBL, PPDPF, HINT3, XDH, SUPV3L1, PLCL2, AMZ1, NAPRT, MTUS1, H1-5, FGD4, LRIG1, NAP1L4, COTL1, BICDL1, NDUFC1, CDC14B, ATP11A, SYNGR1, CYC1, TBC1D10C, TLN1, SRPRA

Column: cir-22-0040_supplementary_tables_s1-s7_suppst1-7.xlsx-Supplementary_Table_S3-Unnamed_118
Caption: Click here for additional data file
Genes (495): KIR2DL2, CYP4F12, P4HB, ARMCX1, PSMB9, NME1, BORCS6, RAMP1, BCL6, TAMALIN, CEP41, USP10, TRIM5, SLC23A1, AKAP7, COPA, LMAN1, EIF4E, RPS6, GLO1, INTS9, ZBTB43, IL18R1, ANP32A, PLPP6, CEP68, ZFAND3, NRP1, TOP2A, SLC14A1, SLC37A2, CCDC34, B4GALT5, CFI, CAPN10, PHF1, HOXA3, TPP1, MAPK6, CERCAM, TIMM29, CTDSP1, DDX52, DNAAF9, FAM50A, PRG4, SLC19A2, HMGXB3, KDM4D, LRP12, PRDX6, EDEM1, TXNRD3, CDV3, VIPAS39, ABCD3, GPR65, UQCR10, CLCA4, ZNF260, LSP1, ZC3H11A, LRATD2, NUDT2, APBA3, GLT8D2, ORC1, CNBD2, EML3, USP20, GSTA3, SLC7A5, CDCA7, ALS2, CDADC1, TLE5, RAB35, PIF1, ACVR2A, PTPN13, ISCU, TRIM2, KPNB1, TMEM163, ODF1, TARBP1, PIK3R5, CHD1, BLCAP, ASF1A, PPM1K, HERC1, NELFB, EIF3B, HK2, SEC63, ZNF395, SIKE1, VAMP5, CSF2, IL10RB, GLRX2, SP100, BMI1, AHR, DAPK1, ZMYM4, TPSB2, FBXO22, FUT3, NUP210, AIDA, ARHGAP25, PTPN21, AHNAK, LAG3, BOC, ELAVL4, SLC4A1AP, CYP2A6, NDST1, PBXIP1, SLC22A4, SPIN1, CFAP418, STX16, CCR1, MT1E, RPS10, ADCYAP1R1, RWDD3, HSPB7, IST1, RIPOR1, VMA22, CNN3, GPR160, FASLG, OSBPL9, IFI44, DRC8, ADAM7, HGF, ACTN1, ARIH2, RACGAP1, PAN2, PSME1, LMNA, PRKCB, IL6ST, ARAP3, MIXL1, ST7, SLC17A9, ADAM23, NCAPH, PRAP1, MRPL52, KRABD1, ARSA, EDN2, RFTN1, POLR3G, ING4, NSMCE2, PDPN, MTOR, HSPA4, TAOK3, ALDOA, DPYSL2, BRD3, ATP6V0B, HYPK, AMMECR1, ADAM11, AFF1, TGFBRAP1, CRLF3, IL38, CFAP36, CCL4, CHD3, GZMK, PLXDC2, RPS6KA2, KLHDC3, HMOX1, CXCL1, MCRS1, MPV17L, RBMS1, IBSP, ACVR1C, SIPA1L2, SRI, SORD, TMLHE, DOCK5, OAS1, SPOPL, GDF15, HNF1A, ADRB2, SCNN1B, PCGF6, EML4, HAGH, RELB, XRCC2, ABCG1, AVEN, IRAK2, GART, CDK9, IFIT3, ZFP28, STOX1, MARVELD1, RIMBP3C, CCR6, ENC1, OVGP1, SMCO4, MRM3, GPSM2, POLA1, LAMTOR5, PPP1R10, CFAP107, LAGE3, CCDC59, TXN, DZIP1, CHRNA1, RNF43, PABPC3, RNASEL, DAP3, FOXK1, PPIA, RBMS2, AKR1A1, IDH2, SNRPF, RPH3AL, CD55, RFX2, AP2S1, FLCN, ZNF410, TMEM117, KCMF1, CFAP100, KLF2, CD1D, ARPC3, TMEM217, GPRASP2, HJURP, CASP4, NABP1, SOX11, RRAGD, CD79A, RTL10, ASXL2, MYL11, WASF1, GDPGP1, PCGF5, DEPDC1B, IL27RA, UQCRQ, RPS8, RUNX3, RAPGEF2, CATSPERG, HOXA9, CDK6, CLEC4F, LRR1, VKORC1, OAF, PTPN4, ZDHHC24, OLA1, RER1, PTPRK, LACTB, FASTKD1, HID1, MNS1, SUB1, FNBP1, SKI, CALHM5, ARMC1, LPAR6, ZUP1, PIGP, WDR64, DUSP10, MRTFA, GLUD1, RPP25L, JAK1, SAV1, DECR1, KIF3C, SOX12, CLIP1, PPP6R3, VMP1, CD37, SKAP2, SNRPE, IER3, MOBP, FAM163A, CXCR6, ITGA6, MICAL1, EEA1, DUSP1, ENPP2, OMP, ZC3H12C, TOR3A, SUMO1, IL16, STX1A, CTPS2, ARL8B, GPD1L, KBTBD8, SLC46A1, ESS2, USP6NL, ATP23, ZWILCH, WFDC10B, TSPAN3, EEF1B2, PNKP, NUP37, IFFO1, SCD5, LATS1, LTK, EXOSC2, DRP2, HNF1B, GIT2, SMARCD3, SNCA, YPEL5, ATF4, SDF4, CARD11, CDC37, SUMO3, NUSAP1, SUPT6H, NRIP1, SLC18A2, DISP2, STK38, PLAAT3, PID1, ANKRD16, PIEZO1, ABHD17B, GJD2, SMNDC1, MTERF4, RWDD2B, MTAP, MTMR11, DDIT4, TBC1D31, DMC1, PIP4P1, SEC24D, METTL1, GATD3, LUC7L3, NSG2, POLR2L, CASS4, FARSA, SKP2, DGKD, ST3GAL1, STK32B, POGK, ACSS2, MBD4, MX2, TBCB, DGKH, MGAT1, NUCB1, HGSNAT, PLEKHG3, RALGPS2, CHRNG, RAB7A, ZDHHC3, PARP14, RRP9, KCNG2, CD86, CCND2, PPM1M, NAAA, PCNA, VAV2, AIMP2, TGFBI, ATP5F1A, RNF19B, ELOVL6, ART5, SCN7A, UBAP1, GJA3, IGSF6, PPCS, RBM10, CDC37L1, TSR1, MCU, CDKN2C, MAP3K20, C2orf42, CC2D2A, MCM10, C8orf82, EBI3, CRYL1, KLHL4, CASP3, MCM3AP, LYNX1, MCOLN2, PNLIPRP1, PXN, SLC7A7, FERMT2, GCM2, ACOT2, RPL26, HMGA2, BCL2A1, NIBAN2, MELK, STK3, JKAMP, TOP3A, CDC45, AQP1, UTF1, CPT1A, LMNB1, NME7, ZNF791, GLA, HES1, DCUN1D1, FAM32A, PIGL, ASPM, NDEL1, ZKSCAN3, EHMT2, XKRX, NDUFB10, ERMP1, RAN, TAF9B, PLCG1, PRCP, EXT2, PIGX, EIF4B, MRPL51, MAPK12, DHX33, SSB, DNAJC7, TMEM106A, CCL17, ABHD2

Column: cir-22-0040_supplementary_tables_s1-s7_suppst1-7.xlsx-Supplementary_Table_S3-Unnamed_119
Caption: Click here for additional data file
Genes (492): PAIP2B, COXFA4L3, TRIM21, TMEM43, SNX7, PNMA1, CFAP410, CRKL, KDF1, LY6H, SRI, GSDMD, TNFRSF14, CAMK2B, LIAS, HMGA2, RHOQ, RIC8A, CDK6, SPACA7, ACIN1, KRT72, LAMA2, ISG20, SLC5A3, DUS3L, RLIG1, BAG3, FBXL14, QSOX1, PHGDH, TBC1D20, ITPRIPL2, CEACAM1, SRP14, RAB21, CASP1, ABCC5, SLC25A4, RING1, CADM1, BPIFB3, MIB2, ADCY7, DNAJB2, GSKIP, TFB1M, FAM177A1, RXYLT1, NXT1, OST4, SRFBP1, SLC38A12, FEZ2, UNC119, JTB, CXCR3, IRF2BPL, ANO6, TEX28, SP110, FKBP3, ARRDC3, POC1B, UBE2V1, MYO5B, SEC24A, OASL, CDC26, ALDH1A3, BLTP3B, MOCOS, DAG1, RALGAPA2, JAK1, SKA1, COX6A1, POLR2D, TOLLIP, ARHGAP25, IGDCC3, EIF4E3, IRS2, COL16A1, HAPLN3, SMAD7, CPD, PPM1J, EXO5, IGSF8, ICOS, GLMP, GRM1, OPN1LW, SVEP1, PABPN1, LGALS3, FHDC1, BTNL2, SPACA1, CCR7, KHDRBS2, OXCT1, ACTG1, KPNA3, CORO6, CNTRL, RIT1, SMDT1, SDCBP, ZBED3, ANXA7, ATIC, SLFN13, PPP1R26, GRAP, SLC11A1, NCAN, NUBPL, CLDN12, CBX6, SGMS1, RASSF7, MED11, FST, B4GALNT2, ZFPL1, ZBTB18, PLXND1, MMP11, MYBBP1A, TMEM219, DDR2, IRAK1BP1, CFH, IL7R, MET, NBN, MCM5, CMTM8, EXO1, PSMA2, EIF1AY, G3BP2, GIT1, COL25A1, DDC, NDE1, TRAF3IP3, EIF2D, ATP11C, SLC17A6, CRTC1, MPG, UBR2, IBA57, OGFRL1, ACOXL, DUSP7, EEFSEC, CMPK2, LIPA, CCRL2, ZNF32, KDSR, HVCN1, SNX20, WEE1, CFAP418, SERINC3, AK3, USP54, RIN2, E2F8, TNIP3, BTLA, CDKN2A, SLC4A8, SPSB1, ATAD2, CD209, INPP5K, GPD2, KCMF1, CCND3, ANKRD39, GPR183, CCR4, CKS2, DRG1, MUCL1, ADAM7, IL1R2, SCNN1G, MALT1, ZNF133, LYG2, SCAF8, RBM15B, CR1L, H1-1, IRF6, MXRA8, MPV17L, ABCC4, RFC5, VWA8, CACUL1, ZNF292, IQGAP2, SDHB, SHKBP1, LTB, GNA15, PCBP1, NIPAL3, HSPBAP1, CHD1, ST8SIA4, COQ10A, MINDY1, ARNT, ATAD5, TYW1, CHRNA9, TUBB4A, TK1, PPP2R5D, RAB3IP, CTU2, ZBTB14, MICALL2, S100A6, LRPPRC, PLPP1, MEF2C, SMYD4, PSME2, FLNB, SBDS, TLCD2, FAM241A, SLC46A2, SLC22A4, TALDO1, CCSAP, EVI5, SERBP1, GOLGA2, CDKN2C, NXNL2, AMZ2, DUSP1, KIFAP3, STMN1, VPS37B, NFIA, NUP35, THOC6, ZNF655, GDNF, PI4K2A, BCL7A, TGFB1, NDUFAF5, ACOT9, EMILIN1, EXOC6, FASTK, MCM9, KDM3A, MCL1, ARHGAP17, SDHAF3, SMAP1, LATS1, RTP3, MTO1, F8A1, HMOX1, UIMC1, TXNDC16, CASK, KRT35, TMEM220, EMID1, SKAP2, VANGL1, HNRNPUL2, LAMTOR5, MTFR2, DERA, TMEM184B, NPFF, XPO4, SRR, COX6C, TAP1, THEMIS, ZNF516, CCR6, GNG10, TNIP1, TOPBP1, KLHL27, IQGAP3, PBXIP1, WARS1, PASK, CD9, NIPA2, PDK4, TMTC4, NGFR, BLOC1S5, FOXD4L1, IPO13, RNF103, SLC7A6, INHBC, LRRC75A, COX7B, FBXL4, ZNF195, H2BC3, GPC4, IL18BP, SQLE, TUBB6, MCM2, CLCN3, PIK3R5, MBP, ANK3, PDE4D, ZMIZ1, PRADC1, SMC4, G6PC3, DYDC2, ADSS2, CTTNBP2, CDH5, EYA2, ENTREP3, ABHD11, SNX17, KLK13, CFAP20, NT5DC3, U2AF1, CARD6, CNNM4, HYAL2, CDK10, CYP2E1, TNNI3, INTS14, CYLD, BRD3OS, ATP6V1D, PSMA5, TSPAN13, GTF2A1, ARL4C, FLT3LG, UBE3B, TMEM229B, USF2, TCEA2, KCNK6, RPL37, RCC2, SNX3, ARHGAP33, TRMT1, VAMP2, TMEM232, USP33, NBL1, NAPSA, FAM78A, LY6D, IFT122, TPT1, SLC26A2, FSIP1, MX2, ANLN, PLOD3, NQO1, ATP1B1, TAGLN2, CPVL, XPO6, RHOT1, FYCO1, LYL1, PNPLA7, RNF4, HGD, MGAT4A, GATA3, TFDP2, OSGIN1, SHISA9, PTPN6, DAW1, ARHGAP22, TKTL1, ATP5PO, OTUD5, ALYREF, RPS26, HAUS8, MDM4, LAMP1, IRF5, SDF2L1, KDM3B, SLC30A9, GTF2I, TMEM145, PRKAB1, MARCKS, UNC50, SLC12A6, EEIG2, FAM3A, VMA12, POLQ, XPNPEP1, CCNB2, IDUA, TLX2, LRSAM1, MTPN, GABARAPL1, MAP4K4, RAP1A, ANKLE2, PRR5, KRT19, LZTS2, HES2, STAT3, TBC1D12, THSD7A, IRF1, SEMA3F, ELF5, MAP3K5, NCF4, BSDC1, GLI2, UHRF1, LPIN1, AHNAK, TMBIM4, ENG, ADGRL1, HCAR3, SGPP1, CCL5, CD83, SOWAHB, NSUN4, HM13, LSM2, FHIT, SUCO, HELQ, TDRP, CD44, CCR2, NDUFAF4, LRP4, XRN2, COG6, MAK16, INTS6L, GZMA, USP18, ZBTB7C, ABCB8, SLC25A39, HOPX, TNF, USP42, KLRK1, KCTD14, TTC4

Column: cir-22-0040_supplementary_tables_s1-s7_suppst1-7.xlsx-Supplementary_Table_S3-Unnamed_120
Caption: Click here for additional data file
Genes (507): SLC6A9, UBXN8, SLC49A4, GDNF, MED15, HIPK2, ASB8, GFOD1, SLC27A1, ENOPH1, CEP83, EEF1A2, SLC7A10, MTAP, CCDC157, AGO4, PPP2R5C, FYN, SOX30, PRMT8, NUTF2, RFXANK, SIGIRR, ABCA1, UBTD2, EPC2, PPIE, DENND3, RSPH4A, EPX, ADGRG3, CLU, ASF1B, GRAMD1A, ADGRG5, EPS15, MED25, ATXN1L, TRAPPC4, PDE1B, TAGLN3, CYP2R1, MAP4K3, VDAC3, PLXDC1, MCF2L, ANP32A, PSPH, YARS1, CAB39, PGCKA1, HSPE1, XPO7, FAH, NHSL2, STK26, PRDX4, ATP13A2, CD83, NWD2, DDX28, NDUFS3, TMEM97, ACTL8, BLZF1, EDC3, CAND2, PDGFA, E4F1, FCRLA, MPRIP, GLCE, ARIH1, ARHGAP24, BLOC1S6, RPA3, PON2, DERA, HBP1, CD44, STAT5A, GABARAP, LYL1, EXOSC8, TECTB, ALMS1, CDC7, CPD, SNRPF, RPL32, PSEN2, ACP1, TBX21, TTC39C, FDXR, TPST2, RIOX1, LRP12, SPOCK2, IL12B, PBX3, TSPAN32, SMC1A, PARM1, NUDT6, RNH1, CUTC, TRIM65, PDLIM5, TENT5B, SMCO4, MFSD12, LMTK1, B4GALT5, ATP5F1C, YY1, PDCD6, ADPGK, MT2A, DIS3L, MYL4, PHTF2, UBE2M, PGBD2, FAM170B, NUP133, GINS2, BEX3, CAMKV, ETV4, IL18RAP, RTP1, PACSIN3, FGF1, DDX10, MAFG, PHLDB2, CUL2, RAB19, BCL2, ZBTB7B, SELENBP1, KPNA2, CDC27, TPX2, IL33R, LRRC2, IPO4, MED13, GLO1, MED31, LY75, SUPT20H, PSMA2, TAP2, TRIOBP, SKI, NHLRC3, STARD4, SLC19A2, COL3A1, CDS2, LMNB1, DUSP14, PACS1, HEATR5B, PIK3R5, HPRT1, CHST7, CDK17, NKX1-1, FOXM1, NDUFS6, MAP2K3, TNRC18, NIFK, ZMYND11, PPIL1, SPTAN1, FHIP1B, EIF1, CCNB1IP1, ERO1A, ATP5F1D, SCML2, TMEM123, DYNLRB2, CASP4, CRY1, ID2, CSF3, HOXB9, TAPT1, ECT2, AMBN, JDP2, CDK2, SEC23A, NUCB2, LRRC32, ADGB, PRIMPOL, PPP1CA, BLVRA, LRWD1, KRTAP17-1, PDZRN3, USP45, CNTN3, ZNFX1, PFDN6, GPR137B, OST4, PHF5A, TPT1, CAPS2, FBXL8, KIT, PNPO, COL4A2, ZCCHC24, PTOV1, PIN4, HNRNPA1, CLIC1, NCAM2, LIFR, TRAFD1, HCN1, SCAND1, MAP3K1, GLRX, LDHC, BEND2, RHOBTB1, CSF2RA, PPP3CA, MCTS1, CYP7A1, NDUFV2, ALKBH1, MSRB1, DDR1, ABCG2, RDH10, CCNA2, MLF1, GGA2, VSTM4, RBM38, MYO1D, PPIP5K2, IL16, ZNHIT6, NUDT19, MMEL1, CINP, CERS2, AMZ1, IL1B, CCR9, ZNF143, STXBP1, NXPH3, FAM181B, MRPL49, TBCB, TNIP2, ATP5PF, HRH2, CEMIP2, CD7, ACP6, EIF2B4, LIG1, SPDL1, SH3BP4, HGSNAT, CMTM2, MYO6, PLEKHB2, TET3, TRANK1, KAT2A, GRK6, TREM1, NIN, NDEL1, ELOB, ITIH4, ZDHHC13, BIRC5, IL10RB, PKMYT1, MROH2B, ANAPC13, BAIAP2L1, BCL11B, GSAP, GPRC5B, RPS8, FADS2, IRAK1, DTX2, GLA, EPAS1, EIF4EBP1, PSMG4, NAMPT, KNDC1, TPRA1, TNFSF8, ST8SIA1, EXOC3L2, SYCE2, DMRTB1, BCL2L11, RABGAP1, CRP, CRIP2, OTOF, SLIRP, CHFR, COPZ2, RAN, NCF1, CD27, SRXN1, SLC38A2, MYPN, SNX10, TESPA1, ATP6V0B, SCARF2, HSD17B8, NKIRAS2, TSPAN2, ZDHHC12, XPO4, RASGRP1, TMEM222, HPF1, S100A5, MRPL19, CCR5, STX4, HDLBP, AMMECR1L, PLEC, PHTF1, SERPINE2, BASP1, WNT7A, LRRC19, CAVIN3, NFIA, LDLRAD3, MTA2, REEP6, RPS6KA6, RAMP1, AMDHD2, SH3GLB2, S100PBP, EXOC7, MAST2, GALNT10, FIG4, COMT, RAP1GAP, DCTD, PELI1, ANXA2, ZNF467, SCD, S1PR5, KLF4, LRRK2, VAX2, DCP1A, PALM2AKAP2, XYLT2, MTPN, SORD, PTTG1IP, CA12, MPO, GTF3A, PRSS12, DAAM1, ARID2, TGIF1, IFNAR1, EXOC6, GOLGA2, ODAM, EEF2K, MECP2, SNX6, SIDT1, TOX, ARHGEF12, TRPC4AP, KNTC1, LYVE1, CD40, ADAP2, CPAMD8, RBFA, SCLY, DPCD, GLB1L, MCM7, SPAG7, BCL9L, PMS2, MAN1C1, FCGR2B, IPMK, GCG, BCL7A, CROT, ADSS2, ZNF776, PDIA3, BAZ1A, TSEN34, PRKACA, SYAP1, IGFALS, CFAP107, PRDM8, SGIP1, PTCD2, TMEM14C, HSD11B1, NHERF1, CKS1B, ZFP36, OGT, THY1, SCAF4, SLC25A3, CYSLTR2, RRM1, MTMR6, RECK, UFM1, CASP3, NFIX, GFOD2, CNR2, CD55, SNAP91, MRPL1, MECR, GNAS, USP18, NCALD, ABHD15, SLAMF7, QTMAN, NXT1, PSEN1, GABPA, TRH, HOXB3, MPHOSPH6, ELL3, DNLZ, ABCG1, PYCARD, MVD, TNFAIP6, EHD3, DFFB, NUP62, UBE2Z, ARMCX3, WDR36, HERC2, AIP, PSMA4, STX1A, YIF1A, BSDC1, RDH13, HOOK2, KYAT3, CD9, BCS1L, CLEC4F, EIF2AK2, GULP1, BRDT, BPNT1, HSP90AB1, RTTN, ARHGDIA, SLC25A13, AKAP8L, SEPHS2, TTC5, CLTCL1, RNF11, FAM204A, WDR83OS

Column: cir-22-0040_supplementary_tables_s1-s7_suppst1-7.xlsx-Supplementary_Table_S3-Unnamed_121
Caption: Click here for additional data file
Genes (489): RNF14, SLC7A5, RTF1, PLBD1, ACOT7, HBB, TPD52, DDX39B, NR3C1, ACAP1, KRTAP9-3, HLX, NPM3, GLIPR2, RPL11, GZMA, MT1E, CD86, SMPD3, MTARC2, RAF1, CMTM8, NXPH3, CAPNS1, DNAJC28, TOGARAM1, ERAP1, LARP7, PDE2A, CTC1, MRPL58, TUBA1B, HOXB3, SLC17A2, ARAP1, XRCC4, NETO1, TUBB4A, LPCAT3, DLGAP5, PPTC7, SOCS1, SERPINF1, MON2, CDK11B, HNRNPR, FAM185A, GOLT1B, VIM, CHKB, KRT8, PRDM15, UBE2L6, MAD2L1, ITGAL, TSPAN5, SPINK4, CD300A, TREML1, FBXW7, PIM2, HSPBAP1, SMC4, ACTN1, CRISPLD2, BNIP3, PHF19, FIS1, DHX15, ATP11A, IL6R, CITED4, CRY1, SPSB1, TMEM87B, KLK5, STPG1, PSPH, PSMD4, RPS27, NRP1, HSD17B11, G6PD, SPSB3, SRF, BUB1, TMED6, DAAM2, SLC19A2, SGK3, SYK, DNTTIP2, DTNBP1, HID1, SLC71A2, SULF1, GABRB2, HEG1, INPP5A, TARDBP, SOAT2, PCYOX1, H2AZ1, PTTG1, GPX6, JDP2, SNX10, MAGEA1, ZNF565, YARS1, EYA2, AFF3, IFI30, SLC4A7, ASL, SLAIN2, LINGO1, ZNF169, ACACA, UBQLN1, LY6H, TMEM156, P2RX6, NPC1, PIK3R5, RNF222, IER5, SAP30, AGPAT4, FBXW8, MOV10, VIP, NCAPD2, ABCC4, NIBAN1, BTLA, ENTPD1, PARP8, HLA-E, SEPHS1, CD302, CYB5B, INTS11, DES, DHPS, IDH1, RPS16, SAMD9L, MRM3, RPL12, NR4A3, PLS1, CDC7, SFTPD, HTR3B, CYP2J2, TMEM151A, PAN2, CHL1, GALNT2, VDAC1, E2F8, S100A6, P2RX7, NDOR1, RAMP1, SNED1, S100PBP, ACTR6, SMPDL3B, SON, MAP3K11, DGLUCY, COMMD9, BTC, KTN1, BCL2A1, EFNB2, STAB2, MTFR1L, ASAP1, AUNIP, CCL4, FRA10AC1, RASAL3, GALNS, ZCCHC13, NCF4, HYAL3, JUN, CTDSP1, MMP11, PPP2R3A, ITPKA, ZC3H12D, GCHFR, C8orf82, CCNF, GRPEL2, MS4A10, LCP2, HGF, TFEC, DYNLT5, NDUFC1, DSTYK, TGFB1I1, POLR1B, AP1S2, CPEB3, BPNT1, SLC30A1, ALAS1, IFIT5, POU2F1, DUSP4, TP53INP1, WDSUB1, TUSC2, SHCBP1, ZFX, TBC1D10C, GNAT2, BIRC3, HAX1, LYST, TMEM42, GCA, CCDC59, PADI2, PNRC1, TMEM200C, ARHGEF19, SYNGR2, PRIM2, TRPC6, CELSR2, ASGR2, ARID5B, BTBD10, GGPS1, CD79B, SMARCA5, HMGXB3, SMYD2, OTOG, FAM53B, GASK1B, NPC2, NACC1, EMB, TSHZ1, NSUN4, ASNS, VAV1, LOX, C1S, SLC34A1, ABCC5, RUVBL1, OGFOD3, TRMT2B, ITGAE, LYAR, AOAH, SOX18, RSL1D1, RSAD2, MDFIC, NCAPG2, ADPGK, PHKG2, CSK, TMEM92, PLEKHG2, DNAJB2, C11orf52, POLR2D, SPOUT1, PRELID3B, TSEN2, ASPDH, RAD17, OAZ2, MS4A6A, SAP30BP, MACROD1, NSG2, FZD3, ARL4A, GRIP2, COL9A2, SCAND1, BCAP29, RARRES1, CDC20, TRIM34, ANGPTL3, SCN2B, ADAT2, CCDC171, ARF6, AKIRIN1, SELENOT, TMEM35B, KLF7, STXBP5, GORASP1, TLN1, CYC1, LRRC20, HSD3B7, PHLPP2, CD48, AKTIP, SLC6A12, RASSF3, CKS2, R3HCC1L, SLC46A1, FIRRM, CRTAP, MROH1, SDSL, IMPDH2, MFAP4, PPM1H, SPIN4, GPR84, CCDC34, AP2M1, DBF4, RAB27A, MPC2, RAP2C, NUP188, MAP3K8, CX3CR1, NCOA3, TMEM18, CCDC82, AGO1, CRLF3, C9orf85, PRPS2, YWHAZ, CD8A, INTS14, FAM168A, CD93, CMIP, VMA21, FOXRED1, IQGAP2, OSTN, ALS2CL, CAND2, PSMC6, PCP4, ANO8, PCYT2, HMGCS1, GATA1, DESI2, RAB26, HTR1B, RPS15A, PRICKLE1, UBA5, EFR3A, SPR, ARHGAP8, SLC38A2, NDRG3, BID, EME1, KLF11, PLEK, EZH1, RALGPS2, SLC39A4, TNFSF14, FLCN, PARP3, HAT1, ADH1C, HRH3, HSBP1, DDX21, ESM1, KIF11, INMT, LDHB, COLGALT1, SLC33A2, HIGD2A, RRAS2, AFTPH, G0S2, CNGA3, TMC8, FBXL5, CLPB, MPHOSPH10, CTRC, FNDC3B, P2RY6, POLR2M, FNTB, TMEM9B, TREM1, WWP2, UHRF1, CEP76, B4GALT6, KIF5A, MYO6, PGR, DLG3, TGM3, ATP6AP2, BCAM, OSBPL5, GNL2, NCOR1, RGS1, EML4, CDH17, RFFL, FPR1, B4GALT1, PARP12, OLFM3, ALDH3A2, TLR2, IRF2BPL, VASN, SIX4, ADSS1, KPNA2, NAMPT, HJURP, TSPAN7, ZC2HC1A, NDUFA8, FAM162A, AP1S1, MLLT3, MRPL2, EEIG1, HACD3, GGA3, MAP1A, MAP4K3, PPP2R5C, WBP4, ADGRV1, RCN2, ACP5, BTN3A3, ATP5MF, DAB2, RBM34, RBBP4, SMCHD1, ZNF740, MAP6D1, CTSB, MDH1B, KLRG2, CLN3, NUP210L, UPF3A, SPACA9, CAMK2A, LNPEP, COTL1, SMAP2, SAFB2, PRDX4, ZBTB7C, ZNF208, NT5C, TUBA8, MRPS10, B3GNT8, PGM2L1, POP7, CTF1
